Source: Rummagene, which extracts columns of genes from supplementary tables. Genes are given as human symbols even where the study used another organism, and not in the table's order.

Genes (13): MT-ATP6, MT-ATP8, MT-CO1, MT-CO2, MT-CO3, MT-CYB, MT-ND1, MT-ND2, MT-ND3, MT-ND4, MT-ND4L, MT-ND5, MT-ND6
Column: animals-14-01434.nxml-Table_1-Gene

Paper: PMC11117313
